Source: Rummagene, which extracts columns of genes from supplementary tables. Genes are given as human symbols even where the study used another organism, and not in the table's order.

Genes (96): A2M, ATF2, BAX, BCL2, BCL2A1, BCL2L1, BIRC2, BIRC3, BMP2, BMP4, BRCA1, CCL2, CCN4, CCN5, CCN6, CCND1, CD5, CDK2, CDKN1A, CDKN1B, CDKN1C, CDKN2A, CDKN2B, CDKN2C, CDKN2D, CDX1, CEBPB, CSF2, CSN2, CTSD, CXCL9, CYP19A1, EGFR, EGR1, EN1, FAS, FASLG, FASN, FN1, FOS, FOXA2, GADD45A, GYS1, HHIP, HK2, HOXA1, HOXB1, HSF1, HSP90AA1, HSPB1, ICAM1, IGFBP3, IL2, IL2RA, IL4, IL4R, IRF1, JUN, JUNB, KLK2, KLK3, LEP, LTA, MDM2, MMP10, MMP7, MYC, NAIP, NFKB1, NFKBIA, NOS2, ODC1, PECAM1, PGR, PMEPA1, PRKCA, PRKCB, PRKCE, PTCH1, PTCH2, PTGS2, RBP1, RBP2, SELE, SELPLG, STRA6, TFRC, TNF, TNFRSF10B, TP53, TP53I3, TRIM25, VCAM1, WNT1, WNT2, WSB1
Column: pone.0009560.s001.xls-ΔgB-Gene_Target; pone.0009560.s001.xls-ΔgD-Gene_Target; pone.0009560.s001.xls-ΔgH-Gene_Target
Caption: manufacturer (Superarray). All the data sets used in the microarray analysis are available in **Table S1**  Normalised datasets for genes differentially expressed on a signalling-specific microarray after infection with entry-defective HSV-1.(0.14 MB XLS)  Click here for additional data file

Paper: PMC2832691
